Paper: PMC13588503
Source: Rummagene, which extracts columns of genes from supplementary tables. Genes are given as human symbols even where the study used another organism, and not in the table's order.

Column: pbio.3003953.s001.pdf-19-Unnamed_2
Genes (17): ANXA2 CCND1 COL1A2 DNALI1 FBN2 FZD7 HES5 KCNG1 MAGED1 MLLT1 NKX6-1 PDGFRA PTCH1 SAT1 SOX11 TFDP2 TUBA1A

Column: pbio.3003953.s001.pdf-19-Unnamed_3
Genes (16): APLNR CD63 COL2A1 DPYSL5 FGFBP3 GMDS ID2 KIF9 MORN2 NKX6-2 PGF PTMA SEPTIN11 SOX2 TFF3 TUBA1B

Column: pbio.3003953.s001.pdf-19-Unnamed_5
Genes (17): CETN2 COL4A2 ENKUR FOXC2 GYPC IGDCC3 LANCL2 MARCKS NES NICOL1 NTRK2 PLTP RFX4 SFRP1 SPAG1 TPM2 VIM

Column: pbio.3003953.s001.pdf-19-Unnamed_6
Genes (16): CFAP90 CKB COL5A2 FABP7 FOXD1 H3-3A IGFBP5 LAPTM4A MEOX1 NKX2-2 OLIG1 POU3F2 RGMB SHH SPARCL1 TPPP3
